Paper: PMC12738678
Gene lists read by software from the paper's tables and supplementary files (Rummagene). Names were converted to human gene symbols, whatever the organism studied; row order is not kept.

Column: 13105_2024_1037_MOESM1_ESM.docx-9-Genes
Genes (6): NT5C2, CCR7, CLOCK, DNM1L, EIF4EBP2, HOXA9

Column: 13105_2024_1037_MOESM1_ESM.docx-10-Genes
Genes (12): PCYT1A, CDCA5, OPRD1, CD55, MYLK, SEC63, PTGER3, SORT1, PRKAA2, EHD3, P2RY1, HADHA
